Paper: PMC4881511
Gene lists read by software from the paper's tables and supplementary files (Rummagene). Names were converted to human gene symbols, whatever the organism studied; row order is not kept.

Column: ijms-17-00685.nxml--Mutated_Genes
Caption: age-associated diseases. A list of syndromes carrying defects in DNA repair is shown in **Table 1**  A list of age-associated diseases carrying defects in genome maintenanceBRCA1; BRCA2; MRE11ATMNBS1BLMFANC; BRCA2P53CSA; CSBXPB; XPD; XPGLMNAXPCWRN
Genes (6): ATM, BLM, LMNA, TP53, WRN, XPC
